Paper: PMC12267554
Gene lists read by software from the paper's tables and supplementary files (Rummagene). Names were converted to human gene symbols, whatever the organism studied; row order is not kept.

Column: v1.xml-Table_2-Gene_of_Interest
Genes (13): CASP9, DUOX2, FER, KDF1, KDR, KIAA0586, LRRK1, MTF1, NCOA3, NPHP3, PDGFRA, SIX1, WNT10A

Column: v1.xml-Table_3-Gene_of_Interest
Genes (10): CASP9, KCND2, KDR, LRRK1, MTF1, NCOA3, PDGFRA, SIX1, TRIM2, WNT10A

Column: v1.xml-Table_4-Unnamed_1
Genes (9): CASP9, KCND2, KDR, LRRK1, MTF1, PDGFRA, SIX1, TRIM2, WNT10A

Column: v1.xml-Table_5-Gene
Genes (8): CASP9, KCND2, LRRK1, MTF1, PDGFRA, SIX1, TRIM2, WNT10A
